Paper: PMC10806268 (part 84 of 167)
Source: Rummagene, which extracts columns of genes from supplementary tables. Genes are given as human symbols even where the study used another organism, and not in the table's order.

Column: mmc5.xlsx-h_all_v2022_1_Hs_symbols-Unnamed_250
Genes (773): ABAT, ABCA12, ABCA3, ABCC1, ABCC3, ABCC8, ABCD3, ABCF1, ACACA, ACADM, ACSM4, ACTB, ACTL6A, ACTN4, ACVR1, ADRA2B, ADRB2, ADRB3, AGER, AGTPBP1, AIFM1, AIG1, AIPL1, AJUBA, AKR1B10, ALDH3B1, ALKAL2, ALOXE3, AMN, ANAPC5, ANK2, ANKRD6, ANXA3, AP5Z1, APPL2, AQP10, AR, AREG, ARG1, ARHGDIB, ARHGEF18, ARL5B, ARL8B, ARNT, ARRB1, ARX, ASIP, ASPM, ATAD1, ATCAY, ATM, ATP1A1, ATP1A2, ATP1B1, ATP5MJ, ATRAID, AUNIP, AVPR1B, B3GALT6, B3GNT4, BAG6, BBS12, BBS4, BCAS3, BCL2, BCOR, BECN1, BMERB1, BMP2, BMPER, BRAF, BRCC3, BRD4, BST2, BTC, BTK, C11orf65, C1QA, C1QBP, C2CD2L, C5AR1, CACHD1, CACNA1B, CACNA2D3, CADM1, CALM1, CAMSAP3, CAMTA1, CARD8, CASP2, CASQ1, CASQ2, CAV2, CCDC40, CCDC47, CCDC88B, CCL13, CCL8, CCND1, CCR2, CCS, CD1E, CD200R1L, CD36, CD58, CD9, CDC42, CDC6, CDC73, CDCA8, CDH1, CDK5RAP2, CDY1, CENATAC, CENPL, CENPT, CEP131, CEP72, CEP97, CFAP61, CHMP6, CHRNA2, CIZ1, CLDN3, CLEC16A, CLEC7A, CLIC4, CLIP3, CLN6, CLOCK, CNTN6, COA3, COL25A1, COX7A2L, CREB3, CRLF1, CRNKL1, CRTAM, CSF3R, CSH1, CSNK1G1, CSNK2A2, CSPG4, CTSE, CTSH, CX3CL1, CX3CR1, CXCL11, CXCL12, CYBA, CYLD, CYP11A1, CYP19A1, CYP2A6, CYP2C19, CYP2E1, CYP39A1, CYP3A5, DACH1, DAG1, DAP, DAPK1, DAZ1, DBN1, DCP1B, DCP2, DCTN1, DCTN3, DDT, DDX27, DDX5, DDX56, DEFA3, DGKG, DHX9, DISC1, DLX5, DNAAF11, DNAJB1, DNAJB2, DND1, DNMT1, DPEP1, DTNBP1, DVL1, DVL2, ECE2, EDN1, EDN2, EDNRA, EEF2K, EFNA5, EFNB1, EFNB2, EGFR, EGLN1, EID3, EIF4E, EIF4EBP2, EIF4ENIF1, ELAVL4, ELOVL1, ELOVL4, ELP4, EN2, ENPP1, ENTPD8, EOMES, EPHB1, EPO, EPRS1, EPS8, ERBB2, ERBB3, ERCC5, ESM1, ESRRA, ETNK1, FABP1, FAM209A, FAM20A, FAM3A, FAM53A, FANCA, FBN1, FBXL2, FBXL5, FBXL7, FBXO22, FBXO5, FBXO6, FCN3, FER, FGA, FGD2, FGF11, FGF20, FGF3, FGF5, FHDC1, FIS1, FLNA, FLT1, FMR1, FNBP1L, FOLR1, FOXO3, FOXP3, FRAT2, FSCN1, FTCD, FTH1, FUCA1, FXYD6, FYN, FZR1, G6PD, GABBR1, GAR1, GATA2, GATA4, GATA6, GBP1, GBX2, GCDH, GDF2, GDI1, GDNF, GFRA3, GHR, GIP, GNAQ, GNG13, GNG5, GNPAT, GORASP1, GP9, GPD1, GPD1L, GPHB5, GPLD1, GPR155, GPR33, GPR84, GRB2, GREM2, GRIN1, GRIN2A, GRWD1, GSK3B, GSTM1, GSTO1, GSTT4, H2BC11, H2BC13, H4C13, H6PD, HAND2, HAP1, HBP1, HCRTR2, HDAC2, HDAC9, HECTD1, HEY2, HIPK1, HLA-DPA1, HLA-DQA2, HMCES, HOPX, HOXA5, HOXD10, HPGDS, HPRT1, HRG, HSPA1A, HSPA8, HSPB1, HTR2A, HYDIN, IDE, IDH3B, IFNA2, IFNAR2, IFNL2, IFT20, IGF1, IHH, IHO1, IL18, IL1A, IL21, IL23R, IL2RA, IL36R, IL4, ILDR1, IMPA1, ING4, INHBA, INPP5E, INS, INSIG1, ITGB1, ITGB8, IWS1, JAG1, JAK2, JAM2, JUP, KCNB1, KCNE1, KCNH5, KCNJ10, KCNJ12, KCNJ16, KCNK2, KCNQ1, KCNQ5, KCNV1, KCTD10, KIDINS220, KITLG, KLF15, KLHL18, KLHL21, KLK7, KLRC2, KLRK1, KMT5C, KNG1, KRT75, L3MBTL1, LAMA2, LAMB2, LBP, LDLR, LDLRAD3, LENEP, LGALS1, LGALS3, LIME1, LIMK1, LIN7C, LIPA, LLGL1, LMOD3, LPIN2, LRRC4, LRRK1, LTBP4, LUC7L, LYN, LZTR1, MACROD2, MAD2L1, MAD2L1BP, MAOA, MAP1LC3A, MAP2K6, MAP2K7, MAP3K11, MAP3K13, MAPK11, MAPK3, MAPK7, MARCHF1, MAVS, MAZ, MBD5, MECR, MED1, MED14, MED24, MEOX2, MFHAS1, MFSD2A, MGST3, MITD1, MLH1, MMP10, MMP2, MMP9, MRGPRX1, MRPL1, MRPS16, MSC, MSH6, MSX2, MT3, MTERF4, MTF2, MTFR1L, MTMR10, MTOR, MTSS2, MYD88, MYH2, MYL4, MYO18A, NAE1, NANOS2, NCAPD2, NCAPG2, NCDN, NCOA4, NDE1, NDN, NDUFA1, NDUFA8, NDUFB2, NEDD9, NEURL1, NFATC1, NHLH2, NIBAN2, NIPBL, NIPSNAP2, NKD2, NLRC5, NLRP11, NME5, NMNAT1, NOD2, NODAL, NOTCH1, NPR1, NR1H2, NTF4, NTRK3, NUB1, NUMA1, NUP43, ODAD4, OGG1, OPRD1, OPRM1, OR10AD1, OR2A12, OR2B6, OR2G6, OR4C13, OR51I2, OR52N2, OR5D16, OR6C4, OR6F1, OTUD7A, OTX1, OXER1, OXTR, P2RY4, P4HTM, PACSIN1, PADI6, PAIP2, PALM, PARN, PATZ1, PAX2, PAX8, PBX1, PCID2, PCSK5, PDGFA, PDX1, PHGDH, PIAS2, PIGL, PIK3R2, PIK3R5, PIK3R6, PISD, PITPNM3, PIWIL1, PKN2, PLAA, PLAT, PLCB1, PLD1, PLEKHM2, PLK1, PLPP3, PLPPR3, PLXNB1, PLXND1, POFUT3, POLR2L, POTEI, POU1F1, POU4F1, PPIL3, PPM1E, PPP1R2B, PPP1R7, PPP3CA, PRELID1, PRELID2, PREP, PRKACA, PRKACG, PRKCE, PRKCZ, PRKD2, PRKG2, PSEN1, PSG9, PSMA7, PSMA8, PSMB6, PSMC1, PSMD1, PSMD11, PSPH, PTAFR, PTBP3, PTEN, PTH1R, PTK2, PTK2B, PTPN6, PTPRC, PTPRJ, PTPRN2, RAB11A, RAB21, RAB3GAP2, RAB6D, RABGEF1, RAC2, RAD23A, RAD51D, RAPGEF1, RASA1, RASGRF2, RBBP8, RBM8A, RBPJ, RDX, RELA, REN, RGCC, RGPD2, RGS2, RGS7, RHOA, RHOB, RND2, RNF11, RNF149, RNF20, RNF31, RNF40, ROS1, RPL11, RPLP0, RPS27L, RPS3, RPS6KA4, RPS6KB2, RRP9, RUNX3, S100A14, S100A7, SAP130, SAXO6, SCAP, SCN7A, SDCBP, SEC62, SECISBP2, SEMA4G, SEPTIN14, SEPTIN4, SERF1B, SERINC5, SERPINA1, SERPINB12, SERPINB2, SERPINC1, SERPINE1, SERPINF1, SETMAR, SFRP1, SGCG, SH3KBP1, SHQ1, SHROOM4, SIKE1, SIPA1L3, SIRT1, SIRT2, SIRT6, SLC16A13, SLC16A2, SLC1A6, SLC24A1, SLC29A1, SLC2A1, SLC44A4, SLC52A2, SLC5A6, SLC6A14, SLC9A1, SLC9D1, SLX1B, SLX4, SMAD1, SMAD2, SMAD4, SMAD5, SMARCB1, SMARCC1, SMARCE1, SMC5, SMG1, SMO, SMOC2, SNRPB, SNX3, SNX30, SNX6, SNX9, SOD1, SPARCL1, SRC, SSBP4, SSC5D, SSH1, ST6GALNAC6, ST8SIA6, STAB1, STAM, STAT1, STAT3, STK3, STK4, STOX1, STXBP5L, STYXL1, SUSD2, SYCP1, SYF2, SYNJ2BP, SYP, SYT1, SYT4, TAF10, TAPBP, TBC1D10C, TBC1D25, TBC1D30, TBC1D3F, TCAP, TCF23, TCTA, TERF2IP, TF, TGFB1, TGFB1I1, TGFB2, THADA, THBS1, THBS3, THSD7A, TIA1, TIAM2, TIGAR, TJAP1, TJP1, TLR8, TM2D3, TMED9, TMEM101, TMSB4X, TNFRSF11B, TNFRSF4, TNFSF12, TOP2A, TOP2B, TOPBP1, TOR1A, TPH1, TRAF2, TRAT1, TRIP10, TRPC4, TRPM2, TRPM6, TRPV4, TSPY3, TTC12, TTLL12, TTR, TTYH3, TUBB6, TUBGCP4, TULP3, TXK, UBASH3B, UBE2D1, UBE2F, UBE2U, UCP2, UFD1, USP33, UVRAG, VEGFD, VPS33B, VPS4B, VRK2, WASF1, WNK1, WNT11, WNT3A, WWC1, WWOX, XBP1, XCL1, XK, XPO1, XRCC6, YIF1B, ZBTB20, ZFP37, ZNF224, ZNF365, ZNF385B, ZNF417, ZNF462, ZNF610, ZNF639, ZNF675

Column: mmc5.xlsx-h_all_v2022_1_Hs_symbols-Unnamed_251
Genes (750): ABAT, ABCA12, ABCC11, ABITRAM, ABL1, ABRAXAS2, ACADM, ACAT1, ACER2, ACOD1, ACP3, ACTL6A, ADAM17, ADGRB1, ADGRF5, AFTPH, AGTPBP1, AICDA, AIF1, AKAP5, AKAP8L, AKR1B1, AKT1, ALKAL2, ALOX15, AMFR, ANAPC7, ANG, ANK2, ANK3, ANKFY1, ANKRD33, ANLN, ANO8, ANXA1, AP1AR, APOC3, APOE, AQP9, AR, ARFGAP3, ARHGAP24, ARHGAP29, ARHGAP44, ARHGDIG, ARHGEF16, ARID2, ARIH2, ARRB2, ASAP1, ASB2, ASIC3, ASIP, ASPM, ASZ1, ATAD5, ATF2, ATF6, ATG14, ATOH1, ATP1A2, ATP1A3, ATP2A3, ATP2B4, ATP2C1, ATP6V1D, B3GNT4, B3GNT9, BAK1, BAX, BBC3, BCL2, BCL7A, BLZF1, BMP5, BNIP3L, BPNT2, BRAT1, BRD4, BRMS1L, BSPRY, C1QA, CACNA1C, CAMK2A, CAPRIN2, CARD11, CARTPT, CASR, CATSPERT, CAV1, CBS, CCDC57, CCL2, CCNK, CCR10, CD14, CD38, CD3E, CD46, CD70, CD80, CDA, CDC20, CDH1, CDK16, CDK5RAP3, CDKL5, CEBPA, CENPL, CEP120, CFAP126, CFAP46, CFC1, CFI, CHL1, CHMP6, CHP2, CHPF, CLASP1, CLIC5, CLIP3, CNIH2, CNKSR1, CNOT8, CNPPD1, COQ9, CRY2, CRYAB, CRYGN, CSAD, CSGALNACT2, CSH2, CTSF, CTSH, CTSK, CTSS, CXCL17, CXCL6, CYBB, CYP11B1, CYP26B1, CYP27B1, CYP2C8, CYP7A1, DAAM2, DAPK1, DAPK3, DAZL, DCUN1D4, DCX, DDRGK1, DECR1, DEFA1, DEFB109B, DEK, DENND5B, DERL3, DGKH, DGKQ, DHFR2, DHPS, DHX36, DIP2A, DIRAS2, DIS3L2, DMRT1, DMTN, DNAAF19, DNAI1, DNAJC10, DNAJC30, DNAL1, DNLZ, DOCK7, DOK7, DPP4, DPYSL5, DRD2, DSCAM, DUOXA2, DUSP22, DVL2, DVL3, EDA, EDN3, EDNRB, EFNB1, EFNB2, EFNB3, EIF2AK2, EIF2B1, EIF4G1, ELK1, ELL2, ELOVL1, ELOVL5, EPAS1, EPB41L5, EPHA2, EPHB2, EPHB3, EPO, EPS15, ERBB4, ERCC6, ERRFI1, ESPL1, ESRRB, EXOSC3, EZR, F2RL3, FABP5, FAF2, FANCC, FBLN1, FBN2, FBXL4, FBXL8, FBXO10, FBXO41, FBXO7, FBXW11, FCAR, FEZ1, FGB, FGF1, FGF12, FGF13, FGF2, FGF6, FLT1, FMOD, FMR1, FNBP1L, FNDC3A, FOXE3, FOXF1, FOXG1, FOXJ1, FOXL1, FOXP3, FOXQ1, FPR2, FTL, FUCA2, FURIN, FXN, FXR1, FXYD5, FZD5, FZD7, GADD45B, GALNT4, GAPDHS, GARNL3, GATA3, GBA1, GBF1, GET3, GFAP, GGT1, GJA1, GLUD2, GNAT1, GNG10, GPBAR1, GPM6A, GPR108, GREM1, GRIA1, GRID2, GRIN1, GRIN2A, GRIN2B, GSTM2, GTF2A2, GTPBP4, GZMB, H1-10, H2AC15, H3C14, HAND2, HAVCR1, HCRT, HDAC1, HECTD1, HEG1, HGF, HINFP, HIPK2, HLA-A, HLA-DPB1, HLA-DQB1, HOPX, HOXA7, HSD17B4, HSP90AA1, HSPA1A, HSPA5, HSPB1, HTR1A, HTR2B, HTT, ICE1, ID1, ID2, IDH3G, IDI1, IFNB1, IFNGR2, IFNL3, IFT57, IGSF21, IHH, IL1A, IL1B, IL2RG, IL6, IL7, IMPA2, INHBB, INSR, INTS10, IPMK, IQANK1, IQSEC3, IRF7, ITGA3, ITGB2, ITGB3, ITK, JUN, KANSL3, KCNA2, KCNC1, KCNH2, KCNJ11, KCNJ6, KCNK3, KCNMA1, KCNMB4, KDR, KHDC3L, KIF18A, KIF1A, KIF21B, KIF5A, KIRREL3, KLK15, KLRC3, KMT5C, L3MBTL4, LAMA3, LAPTM4B, LAT, LATS1, LATS2, LCA5, LDOC1, LEPROT, LEPROTL1, LGALS3, LGALS9, LGI1, LHX3, LIN7B, LMAN1, LMOD2, LMOD3, LMTK2, LNPEP, LPGAT1, LPIN1, LRCH1, LRRN3, LTN1, LVRN, MACC1, MAPK1, MAPK11, MAPK12, MAPKAPK2, MAPT, MARCHF2, MAVS, MCL1, MCOLN2, MCUB, MEAF6, MED1, MEPCE, MET, METTL16, METTL3, MFAP5, MIEF1, MMP12, MOCS1, MOS, MOSMO, MOV10, MPL, MRNIP, MRPL44, MRPS18B, MX1, MYDGF, MYEF2, MYH9, MYL5, MYO6, MYOC, MYOCD, NABP2, NAPB, NCAPG, NCF2, NCOA1, NDEL1, NDST1, NDUFA2, NDUFA9, NDUFAF1, NDUFB3, NEDD9, NFATC2, NLE1, NLN, NLRP2B, NOCT, NONO, NOS1, NOTCH1, NOTCH4, NPAP1, NR1H4, NR3C1, NSD3, NUDT4B, NUP210, OGG1, OPRK1, OPRM1, OR14K1, OR2A1, OR2T1, OR4C12, OR4D9, OR52B2, OR52D1, OR52E6, OR56A5, OR5W2, OR8S1, ORC5, OSBP, OSM, OTX2, P2RX7, P2RY12, P2RY6, PACSIN1, PAK2, PALS1, PAQR3, PCDH17, PCDHB5, PDE2A, PDE6B, PDGFB, PF4V1, PFKFB1, PGAP2, PHC3, PHLDB2, PIGB, PIK3R3, PIP5K1A, PIWIL2, PLA2G1B, PLCB1, PLCE1, PLEK2, PLEKHJ1, PLS1, PLXNA4, PMP22, PNPLA2, PORCN, POTEJ, POU3F2, PPID, PPP1CA, PPP1R3B, PPP1R8, PPP2CA, PPP3CB, PRAG1, PRDX2, PRKAA1, PRKAG2, PRKAR1A, PRKCA, PRKCD, PRKCH, PRKCZ, PRKD1, PRKDC, PRMT1, PROX1, PSEN1, PSMA8, PSMB1, PSMB10, PSMD13, PTDSS1, PTEN, PTGDR2, PTGR1, PTPRD, PTPRK, PTX3, RAB11FIP1, RAB1B, RAB3A, RAB9A, RAC3, RAD23B, RALA, RALB, RANGAP1, RASA2, RBM11, RBP1, RBPJ, RCN1, RDX, REC8, RECQL, RELA, RET, RGS3, RHAG, RHOA, RHOF, RHOH, RNASEH2B, RNF168, RNF187, RNF43, RNGTT, ROCK2, RPS17, RPS3, RPS6KA1, RPS6KB1, RRAS, RSAD2, RSF1, RUVBL1, S100A8, S100P, SCG3, SCIMP, SCN10A, SCN3B, SDC1, SDC4, SEC24C, SELENOK, SERPINB11, SERPINE2, SERPINF1, SESTD1, SFRP2, SGO2, SH3RF2, SHANK1, SHFL, SHH, SIN3A, SIRT2, SKA1, SLC10A7, SLC17A5, SLC19A1, SLC1A1, SLC1A7, SLC22A17, SLC25A21, SLC25A22, SLC25A44, SLC27A1, SLC2A14, SLC2A4, SLC2A4RG, SLC30A1, SLC35A3, SLC36A1, SLC37A4, SLC38A11, SLC38A4, SLC39A11, SLC3A2, SLC44A4, SLC7A11, SMAD2, SMAD3, SMAD7, SMARCC1, SMC6, SMG9, SMPD3, SNAI1, SNAI2, SNRPB2, SNX13, SNX19, SOSTDC1, SOX2, SOX9, SP140, SPCS2, SPDYE3, SPIRE2, SPOP, SPRED1, SRC, SRD5A1, SRPX2, SSNA1, ST3GAL4, STAT3, STAT5A, STK11, STK3, STK4, STOX1, STRN4, STX1A, STYX, SUFU, SULF1, SUMO1, SVBP, SYNJ2BP, SYT1, SYT4, SYT5, TAF11, TAF4B, TBC1D2B, TBCK, TBL1XR1, TBX18, TBX19, TCTN3, TDRD5, TECPR1, TF, TGFB2, TGM1, THADA, THBS1, THRAP3, TICAM1, TIGAR, TIMM29, TIMM50, TLR2, TLR7, TMED6, TMEM131L, TMEM25, TMEM53, TMEM64, TMPO, TNF, TNFSF10, TNFSF18, TNR, TOP3A, TPR, TPSAB1, TRAF5, TRDMT1, TRIM15, TRIM25, TRIM44, TRIM68, TRIM71, TRIP11, TRMU, TRPC4AP, TRPC7, TRPM6, TSC1, TSPY4, TSSK4, TST, TTC5, TUBA4A, TUBB8B, TUBG2, TWIST1, TYRO3, TYROBP, U2AF1L4, UBE2D2, UBE2N, UCN, UGGT1, UPP1, USO1, USP22, USP26, USP29, USP45, VEGFC, VKORC1L1, VNN1, VPS33B, VPS37B, VPS4A, VPS9D1, WASL, WBP4, WDR48, WNT1, WNT2B, WNT3A, WNT4, WRAP73, XCL1, XRCC5, XRCC6, YWHAB, YWHAE, ZACN, ZBTB14, ZBTB7A, ZDHHC18, ZDHHC3, ZIM2, ZNF366, ZNF548, ZNF600, ZP3, ZRANB3, ZSWIM8

Column: mmc5.xlsx-h_all_v2022_1_Hs_symbols-Unnamed_252
Genes (767): AAMP, ABCA1, ABCA4, ABCC8, ABRAXAS2, ACAD9, ACE, ACTC1, ADAMTS18, ADIPOQ, ADNP, ADRB1, ADRB2, AFG2B, AGRN, AGT, AGTR2, AHSG, AIG1, AKAP6, AKT1, AKT2, AKT3, ALDOA, ALOX15B, AMPH, ANAPC13, ANK3, ANKFY1, ANPEP, APOBEC3F, APOC2, APPL2, AR, ARHGAP18, ARHGAP31, ARHGEF2, ARHGEF9, ARID1B, ATIC, ATP13A1, ATP1A3, ATP1A4, ATP5F1A, ATP6V1D, ATP8A2, ATP8B2, AXL, B4GALT1, BACE2, BAD, BAIAP2L1, BCAR3, BCAS3, BCL10, BCL2, BCL2L1, BMAL1, BMP2, BMP6, BMP7, BMPR2, BORA, BORCS6, BPIFA1, BRCC3, BSG, BTK, C1GALT1, C1QTNF12, C3, CACNA1C, CACNA1D, CACNB2, CACNG8, CADM1, CAMK2B, CARD8, CAV1, CAV3, CAVIN4, CBX2, CCDC22, CCKAR, CCR8, CD1D, CD55, CD86, CDC14C, CDC20B, CDC40, CDK1, CDK11A, CDK16, CDK5RAP2, CEACAM1, CELSR3, CEP131, CEP63, CFAP184, CFAP206, CFAP58, CFAP97D1, CFHR5, CHMP3, CHRNG, CHST12, CLRN1, CNNM4, CNOT9, CNTN2, COBL, COG1, CORO1C, CPNE6, CR1, CSHL1, CTSG, CTSL, CTSS, CUEDC2, CUL4B, CUL5, CX3CL1, CXCL11, CXCR5, CYFIP1, CYLD, CYP11B2, CYP19A1, CYP1A1, CYP26B1, CYP2A7, CYP2C9, CYP8B1, CYRIA, DAGLB, DAP, DAPK3, DARS1, DBNL, DBT, DCAF12, DCN, DCTN1, DDIT4, DDX21, DEFB1, DFFA, DGKQ, DHX9, DIXDC1, DKK1, DLGAP2, DLGAP5, DLL1, DNAJA4, DNM2, DNM3, DNMT3A, DPT, DRD1, DRD3, DSCC1, DUSP6, DVL3, DYNC2I1, DYNLL1, E2F8, EDEM2, EDNRB, EEF2K, EFNB2, EFNB3, EGF, EGFR, EIF2AK4, EIF4E2, EIF4G2, ELAVL4, ELL3, ELOVL5, EMD, EME2, ENPP4, EPAS1, EPHA3, EPHB3, ERBB2, ERCC1, EREG, ESRRG, ETV3, EXOSC7, EXOSC8, EYA4, EYS, EZR, FADD, FANCD2, FASLG, FBXO9, FCER1A, FCHSD1, FFAR3, FGD1, FGF13, FGF2, FGF7, FGF8, FIS1, FKBP6, FLNA, FLNC, FLT3LG, FTO, FUCA1, FUT1, FUT2, FXYD1, FXYD4, FZD10, FZD3, FZD6, FZD8, G6PC1, GABPA, GAK, GALNT14, GAMT, GANAB, GATA4, GCDH, GCH1, GCSAML, GDF7, GDI1, GDNF, GDPD2, GEN1, GFRA1, GFUS, GGA3, GHRL, GHSR, GIGYF2, GLP1R, GLRX2, GNAT3, GNG11, GPAA1, GPC3, GPER1, GPR173, GPR65, GREM1, GRHL1, GRIN2A, GRIN2B, GRIN2C, GRN, GSDMA, GSDME, GSTM4, GUCA1C, H1-7, H2BC18, H3C11, H3C15, HACD3, HAGH, HAND1, HAPLN1, HARBI1, HAUS5, HAVCR2, HDAC2, HECW1, HEG1, HES1, HES5, HEXB, HHIP, HLA-B, HLA-DQA1, HLA-DQB2, HMCES, HMGB1, HNRNPM, HOXA13, HSP90AA1, HSPA1A, HSPA1B, HTR1B, HTR2C, HTR3D, HTRA1, HTT, HYAL2, ICAM1, IDI1, IER3, IFNL1, IFNL2, IFT38, IGF1R, IGF2, IHO1, IL1B, IL27RA, IL33, IL4, IL6R, ILK, INHBC, INO80, INPP1, INSR, INSYN2A, IP6K1, IRF3, IRGM, ITGA2, ITGB3, ITIH1, ITPKB, ITPR1, JADE2, JAK3, JMJD6, KANK2, KANSL2, KBTBD7, KCNA5, KCNC2, KCNG2, KCNJ12, KCNJ15, KCNJ2, KCNK13, KCNMA1, KCNMB1, KCTD10, KDM3B, KDR, KIF13B, KIF15, KIF1A, KIF24, KIF5B, KIF5C, KIT, KITLG, KLHL3, KLKB1, KLRD1, LACRT, LCMT1, LGALS9, LGR4, LILRA4, LIMK1, LIN28B, LLGL2, LPCAT2, LRP5, LRRC8C, LTBP3, M1AP, MAF, MAFB, MAGEA3, MAN1B1, MAP2K3, MAP2K4, MAP7, MAPK3, MASTL, MAVS, MCM2, MCMBP, MCUR1, MDK, MDM2, MEIOSIN, MESP1, METTL3, MGAT5B, MIF, MKKS, MLXIPL, MMD2, MMP13, MOCS2, MOGAT2, MOS, MPG, MRM3, MRPS34, MSN, MTMR1, MTMR9, MTNR1B, MX2, MYBL1, MYCN, MYL6, MYO16, MYO1E, MYOF, MYPN, NAIP, NCAPD2, NCAPD3, NCBP2, NCKAP1L, NCOA1, NDUFA10, NDUFA3, NEFH, NEFL, NEK8, NFIA, NFKB1, NHERF1, NID1, NIN, NKX2-8, NLE1, NOG, NOS3, NOTCH2, NPAS2, NPHP4, NPTN, NQO1, NR1D1, NR2E1, NSUN5, NTNG2, NUDT1, NUDT11, NUDT16, NUMBL, NUP205, NUP62CL, ODAM, OGT, OPRL1, OPRM1, OR14I1, OR2F1, OR2W3, OR4C3, OR52H1, OR52N5, OR5B3, OR6S1, OR8H2, OSBP, OSBP2, OTC, OXCT1, PAFAH1B1, PALB2, PAM, PAPLN, PAPPA2, PARP1, PARP10, PATL1, PAWR, PAX2, PCGF2, PCLO, PCSK6, PCSK9, PDCD5, PDE2A, PDE4DIP, PDGFA, PDGFB, PDGFRA, PELP1, PER2, PFKFB2, PGS1, PHB1, PI4K2A, PIDD1, PIK3CA, PIK3R5, PINK1, PIP4K2C, PIP4P2, PIP5K1B, PIRT, PITX3, PKD1, PKD1L1, PKD2L2, PLA2G2D, PLA2G3, PLAAT1, PLCB1, PLEC, PLEKHG7, PLPPR4, PMCH, PNKP, PNN, PNP, POLR2H, POTEF, PPIA, PPM1H, PPP1CC, PPP1R10, PPP2CB, PPP2R1A, PRDM1, PRF1, PRKAA2, PRKCE, PRKDC, PRL, PRLR, PRMT7, PROX1, PRPF19, PSEN1, PSKH1, PSMA5, PSME4, PTCH1, PTGS2, PTK2B, PTPN1, PTPN6, PTPRA, PTPRC, PTPRM, PTPRS, PYCARD, PYGB, PYHIN1, QARS1, RAB11A, RAB33B, RAB3B, RAC1, RAN, RAP1A, RAP1GAP2, RARA, RASGRF1, RASSF5, RBBP4, RBX1, RCC2, RDH10, RDX, RELB, RFTN1, RGS1, RGS4, RHCE, RHOB, RHOF, RHOG, RIGI, RIMS2, RIN2, RIPK2, RNF125, RNF185, RNF6, ROBO2, RORA, RPL35A, RPL8, RPS23, RPS3, RPS6KA3, RPS6KB2, RPTOR, RRM2B, RSPO3, RUFY3, RYR1, S100A7, S100A9, S1PR2, SASH1, SATB2, SCNN1A, SCNN1B, SDC4, SDF2L1, SEMA3E, SERGEF, SERINC5, SGO1, SH3GLB1, SH3RF1, SHANK3, SHOX2, SIGLEC5, SIRT6, SKA1, SLC11A2, SLC12A6, SLC23A3, SLC25A1, SLC25A14, SLC27A2, SLC2A1, SLC2A10, SLC35B2, SLC38A1, SLC39A12, SLC39A14, SLC45A3, SLC4A1, SLC5A9, SLC6A15, SLC6A4, SLC6A5, SLC8A2, SLC8B1, SMAD3, SMAD4, SMARCAL1, SMARCC2, SMPD1, SNCA, SNRPC, SNW1, SNX19, SNX30, SNX9, SOCS2, SORL1, SOX17, SOX9, SPDL1, SPDYE1, SPDYE14, SPDYE2, SPINT1, SPNS3, SPPL2A, SRD5A2, SRXN1, ST18, ST3GAL3, STAT5A, STAT5B, STEAP2, STK4, STMND1, STX3, SUPT6H, SVIP, SYT1, SYT4, SYTL2, TACR2, TAF1C, TAF5L, TAL1, TAMALIN, TAOK1, TARBP2, TASP1, TBC1D20, TBX2, TEKT1, TENT4B, TES, TET2, TF, TFB1M, TFE3, TFRC, TGFB1, TGFB3, TGFBR2, TGFBR3, TGM3, TIGAR, TIMP1, TMEM167A, TMEM38B, TMEM9, TMPRSS7, TNFRSF1B, TNFSF11, TNFSF18, TNFSF4, TNFSF9, TOM1L2, TP53BP1, TPCN2, TPTE2, TRAF6, TREM2, TRIM26, TRIM29, TRIM32, TRIM52, TRIP4, TSPAN19, TSPY8, TTBK1, TTLL3, TTLL9, TUT4, TYMS, TYR, TYROBP, UBE2D3, UBE2N, UBE2R2, UBQLNL, UCP2, UGT1A10, UIMC1, UNC13A, UNG, UPF1, USF1, USP51, USP8, UVRAG, VAMP7, VAV3, VDAC1, VEPH1, VGF, VPS11, VPS37B, VPS4A, VWA2, WEE2, WFDC10B, WNT10A, WNT2, WNT9A, WRN, WWOX, WWTR1, XCR1, XIAP, XPR1, YEATS2, YWHAE, ZBTB20, ZBTB7B, ZNF3, ZNF320, ZNF335, ZNF445, ZNF449, ZNF525, ZNF560, ZNF721

Column: mmc5.xlsx-h_all_v2022_1_Hs_symbols-Unnamed_253
Genes (765): AASDHPPT, ABCC1, ABHD5, ABHD6, ABI2, ACP4, ACSBG1, ACTN2, ADAM10, ADAMTS9, ADCY6, ADGRG1, ADNP, ADRB2, AGT, AHR, AJUBA, AKAP6, AKR1C2, AKT1, ALB, ALDH3B2, ALDOC, ALKBH4, AMOT, ANKK1, ANKRD27, ANO7, ANXA4, AP2A1, AP2A2, AP3D1, APLNR, APOA1, APOL2, AR, ARG1, ARHGAP29, ARL1, ARL2, ARRB1, ARX, ASB8, ASXL1, ATF4, ATP12A, ATP13A2, ATP1B1, ATP2B1, ATP5MK, ATP6V0A4, ATP6V1B1, ATP7A, ATP8A2, ATR, AVPR1B, AXL, B2M, B4GALT1, BANF1, BCOR, BDKRB1, BEND3, BEND6, BEST4, BIN3, BLK, BLOC1S6, BMPER, BMPR1A, BNIP3, BOLL, BRCA1, BRCC3, BSCL2, BTBD3, BUB1B, C1QBP, C1QL4, CA4, CACNA1E, CACNB4, CACNG7, CADM4, CAMK2N1, CARD11, CARD18, CAV3, CBLC, CBS, CBY1, CCDC116, CCDC88C, CCL3, CCN1, CCR3, CD160, CD4, CD74, CDC27, CDC42EP5, CDH23, CDK1, CDK5R1, CDKL3, CDYL, CEACAM1, CELSR2, CENPK, CENPV, CHMP2A, CHMP5, CHRNA9, CHST2, CIBAR2, CILP, CKAP2, CKAP5, CLDN5, CLIC3, CLIC4, CLOCK, CNBD2, CNKSR3, CNOT1, COG3, COXFA4, CPEB1, CPTP, CRACR2B, CRB2, CRBN, CRIPTO, CRKL, CRNN, CRYZ, CSK, CST7, CTSH, CUL4A, CUL5, CUL7, CX3CR1, CXCL10, CXCL5, CXCL8, CYFIP1, CYP11A1, CYP1A1, CYP1B1, CYP26B1, CYP27B1, CYP2C18, CYP3A7, CYP51A1, DACH1, DAND5, DAPK1, DAPK2, DAPL1, DAXX, DAZ1, DBH, DBNL, DCAF12, DCDC1, DCX, DDB1, DDHD2, DDIT3, DDX28, DDX39B, DDX41, DEFB4A, DFFB, DGKQ, DHRS3, DIAPH1, DIAPH3, DNAJA3, DNMT3B, DPM1, DRD2, DSN1, DTNBP1, DTX3L, DUOXA2, DUSP10, DXO, DYNLT2B, EBNA1BP2, EFEMP2, EFNA1, EFNB3, EGFR, EID1, EIF4E, EIF5, EML1, EML2, ENPP3, ENTPD7, EPHA10, EPHA4, EPHB4, EPS8L1, ERBB3, ERBB4, ERCC6L, EREG, ERI3, ESR1, ETF1, EXOC8, EXOSC8, EZH1, F2, FAAH2, FADD, FANCE, FASTKD3, FBP2, FBXL7, FBXO31, FBXO45, FBXO8, FBXW8, FCHO1, FDXACB1, FER, FFAR1, FFAR2, FGF13, FGF14, FGF6, FGF8, FGF9, FHL2, FIG4, FMR1, FOS, FOXC2, FOXF1, FOXF2, FOXM1, FOXP3, FSCN1, FUCA2, FYN, GAA, GAB1, GABRR3, GAL, GAS6, GATA1, GATA6, GCG, GDNF, GEN1, GFER, GGTA1, GHR, GHRH, GJA1, GJB2, GLIPR2, GNG11, GNGT1, GNL1, GNL3L, GPAM, GPX3, GRIA2, GRIK5, GRIN2C, GRIN2D, GRM5, GSK3A, GSTP1, H2BC9, HAMP, HAPLN2, HARS1, HBEGF, HCRT, HEATR9, HEYL, HFE, HLA-C, HLA-DQA2, HLA-DRA, HMGCL, HNRNPA1, HOXB5, HPF1, HSD17B2, HSP90AB1, HSPA1B, HSPB1, HTR1D, IAPP, IARS2, ICOSLG, IDE, IFNA10, IFNG, IFNL3, IFRD1, IFT54, IGF2, IL2, IL23A, IL4R, IL6, IL6R, ING2, INS, IRS2, ISL1, ITGA3, ITGB6, ITPR1, JAG1, JAG2, JAK2, JARID2, JPH2, KANK1, KAT2B, KCNA1, KCNB1, KCNC3, KCNJ13, KCNJ3, KCNK12, KCNMB1, KCNMB4, KCNN2, KDM4D, KIF18A, KISS1, KIT, KLRK1, KNG1, KRIT1, KRT12, KRT18, LACTB2, LAMA5, LAT2, LATS1, LDLR, LEP, LGI2, LHCGR, LIG4, LLGL1, LRP6, LRRTM1, LTB4R, LTF, LY86, LYN, MAOB, MAP2K5, MAP2K6, MAP3K5, MAP9, MAPK1, MAPK4, MAPK7, MAPK8IP2, MAPKAPK2, MAPKBP1, MAPRE3, MARK3, MATN1, MCAT, MCM3, MCOLN3, MEF2C, MFRP, MIEF1, MINK1, MISO1, MLC1, MMP9, MNS1, MNX1, MPEG1, MPV17, MRE11, MRPL42, MS4A2, MST1R, MT3, MTHFD2L, MTHFR, MTMR8, MTOR, MX1, MYBL2, MYLK, MYO1B, NADK, NANOS3, NAT10, NBR1, NCAM1, NCK1, NDE1, NDUFAB1, NDUFB4, NEFL, NEK2, NF1, NF2, NFATC3, NHEJ1, NIBAN2, NIPAL1, NMD3, NME9, NODAL, NOL3, NOTCH1, NOTCH4, NOX4, NPAP1, NPC1L1, NR0B2, NR2F6, NR4A2, NRIP1, NUDT19, NUGGC, NXNL2, OBSCN, OBSL1, ODAD2, OPRM1, OR10W1, OR1J1, OR2J3, OR2L13, OR2T8, OR4S1, OR51V1, OR52N4, OR8H3, ORM2, OXCT1, OXT, P2RX7, PAF1, PAK2, PANX1, PARP14, PARP16, PATZ1, PAX2, PCGF6, PCK1, PCLO, PCNA, PDE4D, PDE5A, PDGFB, PDGFRA, PDK1, PDLIM4, PDXP, PELI2, PENK, PEX14, PFKFB3, PFN2, PHLDB2, PI16, PIANP, PICK1, PIGX, PIK3CB, PINX1, PIP4K2B, PJA2, PKD1L3, PKDCC, PKP4, PLA2G4D, PLAA, PLAC8, PLAG1, PLCB1, PLEK, PLK1, PLXNA3, PLXND1, POGLUT1, POLDIP2, POLR2A, POMC, POMGNT1, POMGNT2, PPIL1, PPM1B, PPP4R2, PPP6C, PRKCD, PRKD1, PRKN, PRMT8, PRNP, PROC, PROK2, PRR7, PRSS48, PSEN1, PSG9, PSMC2, PSRC1, PTH, PTHLH, PTK2, PTK6, PTK7, PTPN2, PTPN20, PTPN22, PTPRC, PTPRJ, PTPRN2, PTPRZ1, PYCARD, PYGL, PYY, QTRT1, RAB13, RAC2, RAD9A, RAPGEF1, RAPGEF6, RARB, RASGRF2, RBBP7, RBM46, RC3H1, RCE1, RELA, REST, RET, RFC1, RFC4, RFTN1, RGN, RGS4, RGS7, RHD, RHOA, RHOF, RMI1, RNF112, RNF125, RNF19A, RNF207, RNF220, ROCK2, ROMO1, RORC, RPA1, RPAIN, RPGRIP1L, RPH3A, RPL22L1, RPL36, RPS7, RRAS, RUBCNL, RXRB, RYK, RYR2, S100A9, SACK1H, SALL1, SAMM50, SAP30L, SCAMP5, SCGB1A1, SCLY, SCNN1A, SDCBP, SDCBP2, SELENOT, SEMA3E, SEMA4C, SERP1, SERPING1, SERPINH1, SERPINI1, SETD2, SFN, SFPQ, SFTPD, SGCA, SGK1, SIN3A, SKAP1, SLC10A4, SLC12A2, SLC12A6, SLC13A4, SLC16A14, SLC1A1, SLC23A2, SLC25A12, SLC25A32, SLC2A2, SLC30A1, SLC38A6, SLC39A12, SLC47A1, SLC4A7, SLC5A6, SLC5A7, SLC7A7, SLC8A1, SLCO1A2, SLITRK2, SMAD4, SMAD6, SMARCAL1, SMARCD1, SMCHD1, SNAI2, SNRK, SNRPD1, SOCS1, SORBS2, SOS1, SP100, SPATA2, SPATA22, SPDYE21, SPG7, SPOCK3, SPTLC2, SRC, SRD5A3, SRGN, SRP14, SRPRA, SSH3, SSRP1, ST8SIA3, STAT5B, STAU2, STK11, STK3, STX4, SUDS3, SULF1, SYK, SYT4, TACR1, TADA2B, TAF1, TAF1B, TAF5L, TALDO1, TANC1, TAOK1, TBCCD1, TBP, TBX6, TCF15, TCHH, TCIM, TCP11, TEPSIN, TFDP3, TFR2, TFRC, TGFA, TGFB1, TGFBR1, THADA, THAP11, THBS1, THOC7, THRA, TIMM10B, TIPARP, TLR9, TMEM115, TMEM38A, TMPO, TNFRSF11A, TNFSF4, TNRC6B, TOR1A, TP53, TRA2B, TRAPPC10, TRIAP1, TRIB3, TRIM27, TRIM39, TRIM41, TRIM54, TRIM71, TSC1, TSN, TSPAN13, TTC21B, TTC36, TTLL5, TTLL6, TUBAL3, TUBB, TYMS, TYRO3, UBA5, UBA52, UBE2B, UBE2L3, UBE2W, UBE3A, UCN, UGT1A8, UGT3A2, ULK1, UNC13C, USF2, USP17L2, USP22, USP27X, USP28, USP5, UTRN, VAPB, VARS1, VCP, VEGFA, VGF, VMP1, VPS11, VPS13A, VPS13C, VSIR, VSNL1, WFDC5, WNK3, WNT1, WNT5B, WNT9B, XPA, YES1, ZHX3, ZNF10, ZNF175, ZNF384, ZNF431, ZNF497, ZNF524, ZNF683

Column: mmc5.xlsx-h_all_v2022_1_Hs_symbols-Unnamed_254
Genes (766): ABITRAM, ACADS, ACSM3, ACTR5, ADAMTS1, ADGRE2, ADK, ADRA2A, AGTPBP1, AKAP4, AKT1, AKT2, ALDOA, ALPL, ALS2, AMBRA1, AMOT, AMOTL1, ANKRD53, ANPEP, ANXA6, AOC1, APH1A, APLN, APOC3, APP, ARF4, ARG1, ARHGAP12, ARHGAP17, ARL1, ARL15, ARL6, ARRB2, ASB2, ASCC1, ASXL1, ATF4, ATG5, ATM, ATP1A2, ATP1A4, ATP1B2, ATP2A1, ATRIP, AUP1, BAK1, BAX, BCAR3, BCL11A, BDNF, BIRC6, BLOC1S3, BLTP3B, BMAL1, BMPR1B, BPTF, BRAF, BRDT, BTC, BTK, C18orf54, C2CD2L, C3, CACNA1F, CACNG5, CACNG6, CACTIN, CACYBP, CADM2, CALCA, CALM1, CALR, CAND1, CAPN3, CAPZA3, CARTPT, CASR, CBL, CBLN1, CCDC39, CCDC63, CCL1, CCL19, CCL25, CCNL1, CCR2, CCR4, CD1D, CD33, CD36, CDC20, CDC20B, CDC6, CDCA2, CDHR5, CDK17, CEACAM1, CELF4, CENPP, CES4A, CHCHD2, CHMP2A, CITED1, CLDN17, CLEC2A, CLP1, CNOT10, CNTN2, COBL, COL4A2, COL5A3, COL6A5, CORO1C, COTL1, CPAP, CPT1B, CRLF1, CSNK1A1, CST3, CTDSP1, CTNS, CTSK, CTSZ, CUL3, CUL9, CUX1, CWC15, CXCL8, CXCR1, CXCR5, CYB561A3, CYB5A, CYFIP2, CYP17A1, CYP2A13, CYP2D6, CYP2S1, DAB2, DAB2IP, DAPK1, DAPK3, DAZL, DCAF13, DCHS1, DCST1, DDX3X, DDX54, DEDD, DHX29, DHX35, DHX36, DIO2, DKK1, DKKL1, DNAAF2, DNAAF5, DNAJB1, DR1, DRAXIN, DRD3, DSC1, DSN1, DTX1, E2F1, ECT2, EFHB, EFNA3, EFNA5, EGF, EGR3, EIF2AK3, EIF4E3, EIF4EBP1, ELP2, ENDOD1, ENDOU, ENPP3, ENPP7, EOMES, EPB41, EPC2, EPHA2, EPHA5, EPHA6, EPHB6, EPRS1, ERCC6, ERCC6L, ERG, ERN1, ETF1, EXTL2, EZH2, EZR, F2R, FBXL5, FBXO28, FBXO45, FBXO6, FBXW8, FCER1G, FDFT1, FGF1, FGF10, FGF19, FGF20, FGF8, FGF9, FHL1, FHL3, FIS1, FLG2, FLOT2, FLT1, FLT4, FMC1, FN1, FNTA, FOXC1, FOXF2, FOXP1, FRMD7, FSTL1, FXR2, FZD4, GABRR3, GADD45A, GAL3ST4, GAS7, GATA1, GATA2, GATA5, GBX1, GCGR, GEM, GFAP, GFRA3, GGT7, GHRH, GHRHR, GHRL, GHSR, GLRA1, GLUD1, GNGT1, GNGT2, GP2, GPC5, GPI, GPS2, GREM2, GRHL3, GRID2, GRIK4, GRIN2A, GRIN2B, GRIN2D, GRK2, GRK5, GSK3A, GSK3B, GSN, GTF2I, GTF2IRD1, GTSE1, GYG1, H3-3B, H3C1, HAPLN3, HDGFL3, HDHD5, HERC6, HES1, HFE, HGF, HKDC1, HLA-DPA1, HLA-DQB1, HLA-DRB1, HMBOX1, HNRNPC, HSPA8, HSPB7, HTR1B, HTR1E, HTR3C, HTT, IFNL1, IGF1, IKBKG, IL21, IL36RN, IL4, IL5, ING5, INPP4B, INPP5A, INS, INSM1, IQGAP1, IRF6, IRS2, ISG15, ISL1, ITGA3, ITGA4, ITGA8, ITGAX, ITPR2, JAK3, JUNB, KAT2B, KBTBD7, KBTBD8, KCNA1, KCNA2, KCNC4, KCNE2, KCNJ14, KCNJ3, KCNJ5, KCNK15, KCNN2, KCNQ1, KIF14, KIF1B, KITLG, KLC1, KLHL11, KTN1, LAMB2, LARP1, LBP, LCK, LDB1, LDLRAP1, LEF1, LEPR, LGMN, LMNA, LPGAT1, LRCH1, LRFN5, LRIT3, LRP1, LRRTM3, LYN, LZTR1, MAFF, MAGEA2, MAGEA3, MAN1C1, MAP1B, MAP2K5, MAP3K13, MAP3K20, MAPK11, MAPK6, MAPKAP1, MAPT, MARK2, MASTL, MATN3, MCL1, MCM4, MCOLN2, MCUR1, MECOM, MEF2C, MET, MEX3D, MFN1, MGAT4B, MICALL1, MKRN2, MKRN3, MMRN1, MOGAT3, MPP7, MRPL54, MRPS2, MSH2, MT-ATP6, MTAP, MTNR1B, MTUS1, MUSK, MX2, MYB, MYO18B, MYO1A, MYO1G, MYOCD, MYPN, MYRIP, NAGS, NAPB, NAV3, NCAPG, NCAPG2, NCAPH, NCEH1, NDP, NDST1, NDUFA5, NDUFB1, NDUFB5, NEDD4, NEK11, NEO1, NF2, NFE2L2, NFKB1, NIPBL, NLRP2B, NLRP6, NOC4L, NOD2, NOTCH1, NOX4, NPFF, NPHP1, NPY, NR1H4, NR2E1, NRN1, NRP2, NSD2, NT5E, NTN1, NUP62, OBSL1, OLIG3, OR10K1, OR1B1, OR1Q1, OR2B3, OR2T3, OR51F1, OR56B2, OR56B4, OR5I1, OR5K4, OR5T3, OR6F1, OR8D1, ORM1, OSBP2, OVOL1, OXT, OXTR, P2RX1, PABPC1, PAK1, PAK3, PAM, PAN3, PANX1, PARG, PAWR, PAX6, PCNA, PDE5A, PDGFC, PDGFRB, PDK2, PDP2, PEX7, PFDN5, PHF14, PI4K2B, PICK1, PIH1D1, PIK3CG, PIK3R3, PIKFYVE, PINK1, PITPNM1, PKIA, PKN2, PLA2G6, PLA2R1, PLAAT2, PLCE1, PLD6, PLEKHM2, PLIN5, PLOD3, PLXNA1, PMAIP1, PMEPA1, PNPLA8, POLR3B, POR, PPARA, PPP2R1A, PPP3CA, PRG2, PRICKLE1, PRKCE, PRKCG, PRKCZ, PRKG1, PRKN, PRKX, PRNP, PROM1, PRSS51, PRSS56, PSG9, PSMB11, PTPN1, PTPN2, PTPN3, PTPN6, PTPRJ, PTPRK, PTPRO, PUM2, PYGB, RAB11B, RAB14, RAB15, RAB2A, RAB3GAP1, RAB7A, RAB8A, RABL3, RAD23A, RAD51, RAF1, RAP1GAP, RARRES2, RASD2, RB1, RBM24, RCHY1, RELL2, RELN, RFC2, RFPL1, RFX4, RGS10, RGS2, RGS7, RHCG, RHEB, RHOA, RHOH, RIBC2, RIOK3, RMDN3, RNASEH2B, RNF26, RNF8, ROR2, RPL34, RPS15A, RRH, RXRA, RYR3, SAMD4A, SART1, SBK2, SCFD1, SCNN1B, SDC1, SDR16C5, SEC13, SEC14L3, SELENON, SEMG1, SEPTIN14, SERPINB1, SERPINB3, SERPINB7, SERPINE2, SERPINF2, SESTD1, SETD2, SETD5, SGCD, SGPP1, SH3GL3, SH3GLB1, SIRPA, SIRT1, SIX1, SIX6, SKA2, SKA3, SLC12A9, SLC13A2, SLC17A8, SLC1A2, SLC22A2, SLC22A5, SLC25A1, SLC25A32, SLC28A3, SLC2A3, SLC35C1, SLC38A2, SLC39A10, SLC39A5, SLC39A8, SLC4A4, SLC4A8, SLC7A5, SLC7A6, SLC8A2, SLC8A3, SLC9A1, SLF2, SLIT2, SLITRK3, SLITRK6, SMAD2, SMARCD2, SMC1A, SMG7, SMPD1, SMPD4, SMURF2, SMYD2, SNAP25, SNCA, SNRPD2, SNX1, SNX33, SOCS2, SOX9, SPAAR, SPDYA, SPDYE5, SPRED2, SPTLC3, SRC, SREBF1, STAP1, STAT6, STEAP1, STK35, STK4, STRA8, STRBP, STX17, STX5, SULF1, SUMO1, SUPV3L1, SYDE1, SYT17, TAFA2, TAFA4, TAOK3, TASOR, TAX1BP1, TBC1D13, TBC1D21, TBC1D24, TBL1X, TBX3, TBX5, TCF7L2, TCIM, TEK, TENT2, TGFA, TGFB1, TGFBR2, TH, THBD, TIAL1, TIFA, TIMM13, TLE6, TLR1, TLX2, TMEM129, TMEM138, TMEM14A, TMEM184A, TMEM38A, TMEM41B, TMEM88, TMF1, TMOD3, TMTC4, TNF, TNFAIP3, TNFSF4, TNIK, TNR, TOE1, TOMM7, TP73, TPM3, TPRA1, TRAF7, TRAPPC1, TRAPPC9, TREM2, TRIM25, TRIM54, TRIM58, TRIM62, TRIM67, TRPM7, TSC22D3, TSKU, TSPAN12, TSPO, TTC28, TTLL1, TTLL8, TTLL9, TUBA8, TUBB1, TWF1, TYMS, UBB, UBE2S, UBE3A, UBXN4, UFL1, UGT1A7, UPB1, UPF1, UQCRHL, UTP20, VAMP3, VAV1, VCAM1, VEGFA, VEGFC, VIM, VIP, VPS37D, VSIR, WAPL, WARS1, WDR62, WDTC1, WFDC8, WIPI1, WNT5A, WWTR1, XPO1, YWHAB, YWHAE, ZAP70, ZBTB7B, ZC3H12A, ZC3H8, ZFPM1, ZNF19, ZNF304, ZNF550, ZNF683, ZNF703, ZNF721, ZNF784, ZNRF3, ZRANB1
